Paper: PMC4862182
Gene lists read by software from the paper's tables and supplementary files (Rummagene). Names were converted to human gene symbols, whatever the organism studied; row order is not kept.

Column: 12864_2016_2670_MOESM3_ESM.xlsx-Targets-Gene_ID
Genes (77): ABLIM1, ARHGAP6, BHMT, BRINP3, BTBD3, C12orf56, CADPS2, CARMIL1, CCSER1, CD200R1L, CEP112, COL11A1, CSMD3, DLG2, DMGDH, DNAJC1, DTNA, ENOSF1, ENOX1, ENOX2, ERC2, FARS2, FBXL17, FREM1, FSHR, GABRG1, GMDS, GPC5, GRID2, GRIK4, HEPHL1, HLF, HMGCLL1, HTR2C, IL1RAP, KCNH7, KCNMB4, KCTD8, KDM5A, KLHL2, LDB2, MAGI1, MBNL3, MDGA2, NELL2, NRG1, ODAD2, OR56B1, PARD3B, PCSK2, PDE4B, PHACTR4, PIK3C3, PIP4K2A, PLCB1, PLPP4, POLQ, PRG2, PRG3, PRKCA, RFTN2, SCFD2, SI, SLC39A11, SLC4A10, SORL1, SPP2, SRPX, SSBP2, STXBP5L, SUPT3H, TASP1, TDRD12, TEAD1, TENM2, TRMO, ZDHHC14

Column: 12864_2016_2670_MOESM3_ESM.xlsx-Sources-Gene_ID
Genes (65): ABCB11, AMOTL1, ANTXR2, AP3B1, BARX2, CBLB, CCDC102B, CDK14, CHD3, CNTN1, COL24A1, COL25A1, CRB1, DLG2, EPHA3, ERBB4, FGF12, FRAS1, FREM2, FSTL5, GALNT16, GLCCI1, GPC5, HTRA1, IL1RAPL1, IMMP2L, ITFG1, KCNH7, LDB2, LGR5, LHFPL3, LRRIQ3, LTBP1, MAGI2, MCUB, MDGA2, MGAM, MLLT10, MSH3, NOS1AP, PANK2, PDZRN3, PGM5, PHACTR1, PIK3CB, PLEKHH2, RBM41, RNF180, RPGRIP1L, RPH3AL, SEMA3D, SEMA3E, SLC10A7, SPATA6, SPATS2, SPON1, TENM1, THSD4, TMPRSS12, TRIM9, TTC27, TXNDC16, UNC45B, WWTR1, ZBTB20
